Source: Rummagene, which extracts columns of genes from supplementary tables. Genes are given as human symbols even where the study used another organism, and not in the table's order.

Genes (8): C4A, C3, C6, C9, C12orf57, C5, C2, C7
Column: 41598_2022_Article_6013.nxml--Entry
Caption: synthesized by first dissolving chitosan (3 g), in 100 mL of acetic acid solution (**2**)  Different CH-based hydrogel samples prepared via changing feeding ratios of GMA monomer, MBA cross-linker, and GO nano-filler and their water absorbenciesC1C2C3C4C5C6C7C8C9C10

Paper: PMC8827098
